Paper: PMC12187345
Gene lists read by software from the paper's tables and supplementary files (Rummagene). Names were converted to human gene symbols, whatever the organism studied; row order is not kept.

Column: medi-104-e42724.nxml-Table_1-Gene
Genes (14): ALK, BRAF, BRCA1, BRCA2, EGFR, KIT, KRAS, MET, NRAS, NTRK1, PDGFRA, PIK3CA, RET, ROS1
